Gene lists read by software from the paper's tables and supplementary files (Rummagene). Names were converted to human gene symbols, whatever the organism studied; row order is not kept.

Genes (15): RPS27A, IL6, MMP9, COL3A1, MFN2, SQSTM1, UBC, MAP1LC3B, YTHDC1, MAP1LC3A, PRKN, TOMM5, IGFBP3, PINK1, COL1A2
Column: Table1.DOCX-0-Gene
Caption: Click here for additional data file

Paper: PMC9577180
